Paper: PMC3236492
Gene lists read by software from the paper's tables and supplementary files (Rummagene). Names were converted to human gene symbols, whatever the organism studied; row order is not kept.

Column: JL2012-139875.nxml--Official_name
Caption: helps clarify the pathogenesis and pathophysiology of a wide spectrum of hepatic disorders (see **Table 1**)  Nuclear receptors in hepatic lipid metabolismNR1H3NR1C1NR1H4NR1I2NR1I3
Genes (5): NR1H3, NR1H4, NR1I2, NR1I3, PPARA
